Paper: PMC9064840
Source: Rummagene, which extracts columns of genes from supplementary tables. Genes are given as human symbols even where the study used another organism, and not in the table's order.

Column: 18_2022_4301_MOESM2_ESM.xlsx-S3-Table_S3_protein-coding_genes_included_in_each_set_of_the_Venn_diagram_related_to_Fig_4a
Caption: Supplementary file2 (XLSX 47 KB)
Genes (53): XRCC5, ATP1A1, STT3B, HERC3, UBR4, CLU, ATP5F1C, ATAD3A, RPN2, SEC16A, CDIPT, SEC61A1, HNRNPH3, EMD, XRCC6, IDE, BANF1, NTPCR, WDTC1, TUBB2A, LANCL1, ATP5F1D, RPN1, SFXN4, GRPEL1, LIG3, XRCC1, HSP90AA1, STIP1, DNAJA3, ZDHHC6, HAX1, TUBB6, UGGT1, PHB2, PRKDC, ALG1, ACACB, MON2, TM9SF1, MAGT1, CLN6, MAIP1, DDOST, COXFA4, YTHDF3, HLA-A, CLGN, TRIP13, RPA3, LGALS3BP, CANX, ACACA

Column: 18_2022_4301_MOESM2_ESM.xlsx-S3-Unnamed_1
Caption: Supplementary file2 (XLSX 47 KB)
Genes (177): PARD3, EHBP1, ANXA2, GOLGA3, AP2M1, DLG5, POLR2E, USP6NL, CEP55, PPP1R13B, FAM171A2, C12orf57, NHSL3, OCRL, SMAP1, LIMD1, NUDT19, RAB11FIP5, SRGAP2, GRWD1, C1orf226, BAIAP2, ARHGAP32, PICALM, ALDH3A2, VAPA, TAB1, EPS8, VEZT, PKP4, RDX, LRRC49, TNRC6B, CSTPP1, AP2A1, NCK1, CLINT1, YWHAH, TANC1, SLC7A5, DCAF7, SEC24B, MAP4K4, MARK3, CYFIP2, SH3RF1, SYAP1, ANKRD26, TRIP6, FLOT2, LSM1, MAP4K5, CCDC43, LPP, GRB2, SNAP29, MAP7D3, NISCH, NUMB, CTNNA1, ZYX, XIAP, HGS, FBRSL1, ARRB2, ABI2, SHC1, TAB2, GAB1, DVL2, TRAPPC9, VAPB, DENND4C, STIM1, JPH1, EFR3B, PTPN14, EDC3, NUCKS1, MINK1, ENSA, ACBD3, SEC23B, PDXDC1, DIP2B, SIPA1L2, CNN3, NUMBL, MAP3K7, DST, LEMD3, SEC23IP, MAPRE2, KIAA1671, GORASP2, SPART, VANGL2, YWHAQ, SH3D19, TBC1D10B, DVL1, DSC2, RASAL2, CHD5, CCDC85C, WDR6, WASF1, BAIAP2L1, PACSIN2, EIF5A, PGRMC2, DVL3, KIF5C, TRIOBP, ANKRD40, TRIM9, PIK3R2, FAM171A1, MYO6, RALBP1, AGO2, CYLD, ERBIN, ITPR2, EPHA2, TNIK, TAB3, ZFYVE9, GOPC, TSG101, SEC24A, SEC23A, CDCA3, ROR2, CSNK2B, HSPH1, HYDIN, SNTB2, CTNNB1, NXN, KANK2, CEP85, PIK3R1, ZDHHC5, MIS18A, ARF3, PHLDB2, PKP2, DAB2, ARHGEF10, RINL, LSR, FAM135A, BRK1, PEAK1, VANGL1, PLEKHA7, PSD3, C1orf198, ARCN1, DLG2, TTN, SMAP2, TPGS1, C6orf132, MPRIP, KIDINS220, TTK, NOTCH2, DSG2, PLCH1, ELOB, ABLIM1, PTPN11, USP54, OCLN, EHMT1

Column: 18_2022_4301_MOESM2_ESM.xlsx-S3-Unnamed_2
Caption: Supplementary file2 (XLSX 47 KB)
Genes (10): HLCS, ROR1, HAGH, XPNPEP3, PHB1, CDC37, RPL36A, RPA1, DNAJA2, RPA2

Column: 18_2022_4301_MOESM2_ESM.xlsx-S4-Table_S4_protein-coding_genes_included_in_each_set_of_the_Venn_diagram_related_to_Fig_5b
Caption: Supplementary file2 (XLSX 47 KB)
Genes (21): CDIPT, UGGT1, TM9SF1, DDOST, RPA3, XRCC1, CLGN, CLN6, MON2, DNAJA3, XRCC5, MAIP1, TUBB2A, SFXN4, ACACA, HAX1, TRIP13, CLU, MAGT1, HLA-A, TUBB6

Column: 18_2022_4301_MOESM2_ESM.xlsx-S4-Unnamed_1
Caption: Supplementary file2 (XLSX 47 KB)
Genes (30): XRCC6, PHB2, PRKDC, HSP90AA1, WDTC1, EMD, SEC16A, ALG1, LIG3, ATP5F1D, HNRNPH3, RPN2, CANX, LANCL1, NTPCR, ATP1A1, SEC61A1, ATP5F1C, UBR4, LGALS3BP, STT3B, RPN1, ZDHHC6, ACACB, IDE, ATAD3A, COXFA4, BANF1, YTHDF3, STIP1

Column: 18_2022_4301_MOESM2_ESM.xlsx-S4-Unnamed_2
Caption: Supplementary file2 (XLSX 47 KB)
Genes (13): ACAD11, PGK1, OAT, CKAP4, S100A8, PCNA, PRDX3, PEBP1, USP9X, PDIA3, UCHL1, HSPE1, CALM2

Column: 18_2022_4301_MOESM2_ESM.xlsx-S4-Unnamed_3
Caption: Supplementary file2 (XLSX 47 KB)
Genes (121): KANK2, SYAP1, CSNK2B, TBC1D10B, ARCN1, DAB2, SEC24B, MYO6, PLEKHA7, LRRC49, HYDIN, SIPA1L2, ERBIN, DSC2, TSG101, MARK3, DLG2, BRK1, C12orf57, HGS, ENSA, DIP2B, PLCH1, ARHGEF10, GOLGA3, CTNNA1, PDXDC1, DENND4C, LSM1, VANGL1, GRWD1, PHLDB2, SH3D19, RALBP1, CYFIP2, TAB3, YWHAH, KIDINS220, DCAF7, CCDC43, FLOT2, CLINT1, LPP, GRB2, PSD3, SHC1, WDR6, ARF3, SEC23IP, TRAPPC9, CCDC85C, NXN, TPGS1, TRIOBP, EPHA2, SRGAP2, CSTPP1, ALDH3A2, EHMT1, MAP4K4, VAPB, AP2M1, ANXA2, TTK, SH3RF1, PGRMC2, CEP85, SMAP1, KIAA1671, MAP7D3, OCRL, SEC23B, YWHAQ, EHBP1, CNN3, FBRSL1, C1orf226, MAPRE2, TRIM9, PICALM, PARD3, VAPA, RINL, SPART, RDX, PACSIN2, ABLIM1, RAB11FIP5, AGO2, MAP4K5, HSPH1, WASF1, XIAP, ZFYVE9, ACBD3, MIS18A, CHD5, RASAL2, ITPR2, AP2A1, EIF5A, EDC3, SLC7A5, CDCA3, CTNNB1, CYLD, FAM135A, KIF5C, SEC24A, DST, ANKRD40, TRIP6, SMAP2, NUCKS1, VEZT, NISCH, POLR2E, NCK1, TANC1, GORASP2, SEC23A

Column: 18_2022_4301_MOESM2_ESM.xlsx-S4-Unnamed_5
Caption: Supplementary file2 (XLSX 47 KB)
Genes (5): HLCS, PHB1, RPA2, DNAJA2, RPA1

Column: 18_2022_4301_MOESM2_ESM.xlsx-S4-Unnamed_7
Caption: Supplementary file2 (XLSX 47 KB)
Genes (55): JPH1, DVL2, STIM1, DVL1, FAM171A2, OCLN, TNIK, ROR2, CEP55, TAB2, PKP2, GAB1, PIK3R1, EPS8, LEMD3, PTPN11, PKP4, MAP3K7, USP54, ARHGAP32, EFR3B, NOTCH2, MPRIP, FAM171A1, ANKRD26, PPP1R13B, DVL3, SNTB2, TTN, TNRC6B, DSG2, C1orf198, GOPC, NUDT19, BAIAP2, ZDHHC5, ARRB2, LSR, TAB1, USP6NL, ABI2, ZYX, NUMB, C6orf132, MINK1, NHSL3, PTPN14, PIK3R2, NUMBL, BAIAP2L1, LIMD1, VANGL2, DLG5, SNAP29, PEAK1

Column: 18_2022_4301_MOESM2_ESM.xlsx-S4-Unnamed_9
Caption: Supplementary file2 (XLSX 47 KB)
Genes (15): RPL19, DTNB, AHNAK2, PHLDB3, ROBO1, PLIN3, TFAM, NHSL1, CWC15, RPL34, RPL24, FAU, CCDC86, PYCR2, LSM3
